Paper: PMC10650093
Gene lists read by software from the paper's tables and supplementary files (Rummagene). Names were converted to human gene symbols, whatever the organism studied; row order is not kept.

Column: diagnostics-13-03314.nxml--Gene; diagnostics-13-03314.nxml--Gene_Name
Caption: Upon scrutinizing the normalized SHAP values presented in **Table 3**  Contribution of the genes to BC metastasis predictionTSPYL5CACTINATP5ECA9NUP210TGFB3SCUBE2SLC37A1ARL4DARIH1OR1F1PSMD7ALDH4A1UBQLN1PRAMEPHF1UBE2TCROCC
Genes (18): ALDH4A1, ARIH1, ARL4D, ATP5F1E, CA9, CACTIN, CROCC, NUP210, OR1F1, PHF1, PRAME, PSMD7, SCUBE2, SLC37A1, TGFB3, TSPYL5, UBE2T, UBQLN1
